Paper: PMC12640721
Gene lists read by software from the paper's tables and supplementary files (Rummagene). Names were converted to human gene symbols, whatever the organism studied; row order is not kept.

Column: ijbsv21p6633s1.pdf-4-Target
Genes (5): AURKA, BUB1B, PLK1, STAT3, STMN1
